Paper: PMC12346958
Gene lists read by software from the paper's tables and supplementary files (Rummagene). Names were converted to human gene symbols, whatever the organism studied; row order is not kept.

Column: ijms-26-07269.nxml-Table_2-Gene
Genes (10): AFP, CEACAM5, DSP, ENO2, EPCAM, GPC3, KRT18, KRT8, LIAT1, PROM1
